Paper: PMC6045442
Gene lists read by software from the paper's tables and supplementary files (Rummagene). Names were converted to human gene symbols, whatever the organism studied; row order is not kept.

Column: v1.xml-Table_2-Gene_symbol
Genes (7): G6PD PGD PGLS RPE RPIA TALDO1 TKT
